Paper: PMC11704687
Source: Rummagene, which extracts columns of genes from supplementary tables. Genes are given as human symbols even where the study used another organism, and not in the table's order.

Column: ijmsv22p0460s1.pdf-1-Unnamed_0
Genes (7): CCN2 CNDP2 DIO2 FGF2 GAPDH ID2 WWTR1
